Paper: PMC10333306
Source: Rummagene, which extracts columns of genes from supplementary tables. Genes are given as human symbols even where the study used another organism, and not in the table's order.

Column: NIHMS1909974-supplement-4.xlsx-Supp_Table3C-Unnamed_1
Caption: lines under EWSR1-ETS-high and EWSR1-ETS-low conditions (triplicates per group) using Affymetrix Clariom D microarrays (**Table S3A**)
Genes (10): PAX7 SOX6 MYBL2 STEAP1 SPRY1 NR0B1 OLR1 FOXM1 PRKCB CCK

Column: NIHMS1909974-supplement-4.xlsx-Supp_Table3D-Unnamed_1
Caption: lines under EWSR1-ETS-high and EWSR1-ETS-low conditions (triplicates per group) using Affymetrix Clariom D microarrays (**Table S3A**)
Genes (123): RBMS1 PATL1 PLXDC1 SLC24A3 PKP2 TCP10L FNDC3B CD79A RPL6 ZNF22 SRRT PAX7 EXOSC10 ADNP2 RAD23B UBE3D CLDN12 DENND2B STK3 LRP1 NEXMIF EWSR1 SFXN4 CYB5B DCLK2 COX20 TAF5L PPIF PTPN12 RAD51C SEMA3A TTC13 FOSL2 KAZN TERT ZNF106 ALKBH2 PRR14 SEMA6C PRPS1 PKIG ZFHX3 LTO1 ZNF436 PRR5L PSMD11 KMT5A IL6ST MCAT LMO2 TLN2 TOX2 NCSTN DENND2C CLSTN2 DBNDD2 THAP6 SPARC CAB39 GNAI3 RPL7L1 ADRM1 PPP1R1A BLOC1S2 PKD2 OLFM2 HAP1 FGFR1 CUX1 ARPC5 NOC2L VCL MYOM2 DCTN5 MRPS2 ARK2N SRGAP1 ZBTB10 AFF1 MLX NRBP1 SERF2 IGF2R DNAJC12 OLFML2A RBM14-RBM4 CYFIP1 MBD4 ARHGEF1 FBXO45 RBM39 WDR26 CIC ANKLE2 SEZ6L2 PHOSPHO1 ATXN7L1 CLPP SECISBP2L RPL26 ELN NIP7 HMCN1 HYPK MRI1 CLIP3 NAALAD2 TSFM ATP5PF TUBG2 IMP3 ARHGEF40 ARMC6 FSTL1 MEIS3 CAMK2D RNF182 LRIT2 NBPF3 NQO2 TRPM4 CDON SLC29A2

Column: NIHMS1909974-supplement-4.xlsx-Supp_Table3E-Supp_Table3_Analysis_of_the_ESCLA_transcriptome_related_to_Figs_2C_D_F_and_Table_1
Caption: lines under EWSR1-ETS-high and EWSR1-ETS-low conditions (triplicates per group) using Affymetrix Clariom D microarrays (**Table S3A**)
Genes (41): STEAP1 FEZF1 TOX2 CDH12 LBH UBR7 PPP1R1A CAMK1G MAPT IL1RAP CD83 E2F2 LOXHD1 CCK SCNN1G PKP2 MYOM2 PRSS35 DENND2C FCGRT MBD3L4 CDCA3 QRFPR PHOSPHO1 PAX7 TRPM4 PAQR5 PPIF NGFR CLDN1 JPH1 APELA AMER2 CDC45 STEAP1B ARHGAP19 RNF182 SLC1A4 DCLRE1B CLSTN2 PRR5L

Column: NIHMS1909974-supplement-4.xlsx-Supp_Table3E-Unnamed_22
Caption: lines under EWSR1-ETS-high and EWSR1-ETS-low conditions (triplicates per group) using Affymetrix Clariom D microarrays (**Table S3A**)
Genes (24): NRCAM GSN ATXN1 RBMS3 IGFBP5 LRP1 CDON SERTM1 UNC5B ATP9A SPARC ARID5B MANBA FSTL1 SNAI2 VCL LOX FOXO1 XKR4 COL6A1 PKIG TNC SRGAP1 PGF

Column: NIHMS1909974-supplement-4.xlsx-Supp_Table3F-Unnamed_25
Caption: lines under EWSR1-ETS-high and EWSR1-ETS-low conditions (triplicates per group) using Affymetrix Clariom D microarrays (**Table S3A**)
Genes (243): AIF1 CDC20 FILIP1L MMP14 APOH LAMTOR2 TMC5 ZNF423 PDE3A FLT1 UBR7 CXCL14 GRIK3 NID2 SEL1L3 S1PR1 SIPA1L2 SPX DAB1 CDC25A ATP2B1 SYTL5 CNTNAP2 POSTN IGFBP7 H3C8 TRNP1 CSF1 IGFBPL1 NRN1 CDC25C PRIM1 NUF2 MCM10 PCSK1 SULF2 EFEMP2 SPARCL1 RAB3B KMO RUMY3 MCUR1 MKI67 DDIAS BGN RHOBTB1 ACACB KCNN1 RUNX3 GRAMD1B CDCA5 TPM1 GSTM1 SLC35F3 CRABP1 LOXL1 RHOH PRR14 CDKN3 PFKP CDT1 PMP22 SEMA6D NDST4 CDCA7 BOC MYB MEIS3 ORC1 LMO2 ZWINT XRCC2 RCN3 EBF1 ZNF804A THBS1 BCL6 MUC3A SLC43A1 EYA1 TPX2 RFC2 NRG1 GLI3 CALD1 BRCA2 H2BC11 LRATD2 DACH1 TRIP13 SLC38A5 TBC1D5 E2F8 RAD51AP1 SLC24A3 GAB1 DCDC2 STK32B SYT11 JCAD SV2B RNASEH2A LIMCH1 GMNN UGT3A2 CCND2 ADM EHD2 LIG1 CENPE FAM111B PTPN22 MCM5 RFTN2 ABCA5 EXO1 NT5E CPE CAMK2D ACP3 ALPL CENPI CCN1 E2F1 E2F5 SLC17A7 OLFML3 TFPI FGF11 PDE1B NID1 FRMD6 HEG1 PRND RAP1GAP SEMA6C GSTM4 ARL6IP6 DLX1 ADGRG7 RCOR1 COL5A1 ETV5 GABRQ TSPAN18 PLK4 TANC1 POLA2 CEP55 KIF22 EMCN STC1 PHLDA1 NPY1R AFF1 ELL2 TP53INP1 CHST1 H1-2 SELENBP1 TGFBI PLXDC1 TK1 FBXO43 MYPN ITPRIPL1 YPEL5 DDAH1 TGFBR2 CENPM HAP1 TMEM229A TCF19 INCENP NBPF3 TLE4 LTBP1 CYP2S1 GNAI1 MYBL2 IGFBP2 NEFL HMGN5 ITPRID2 CLDN12 TRHDE DNAI3 PTPRG PI15 OLFM2 DUSP26 DOCK5 SYNPR FBN1 PTH1R PKP1 KIFC1 DHRS13 ANKRD1 DSEL NUAK1 UBE2S NEMP1 H3C15 SLC39A8 ELN KIF15 RGS5 KIF14 ACKR3 FGFR2 NEK2 CABLES1 CRYAB SPRY1 GPN3 LGR5 NOS1 EHD3 PKIG A2ML1 MAN2A1 POLE2 BMP1 MND1 SAT1 GALNT17 SPAG5 GTSE1 SRPX2 H2BC26 MED6 CKS1B HEY1 ITPR3 SLC29A1 KIF2C DLX2 LRRC4C DKK1 SLC5A6 TMEM71 MAB21L3

Column: NIHMS1909974-supplement-5.xlsx-Supp_Table4B-Supp_Table_4_Analysis_of_the_ESCLA_proteome_related_to_Fig_2H
Caption: protein regulation (Pearson’s r = 0.58, p < 0.001; Figure 2H; Tables S3A and **S4A**)
Genes (106): DPYSL5 RGS10 H3C15 FXN RHOB CENPK TES LAMA3 MANF RALGPS2 DLC1 SPECC1 ITPR3 ARHGAP31 TIPIN ACTN2 OSTF1 APOB SHROOM3 ICAM1 CRLF3 FGD1 GBP1 ST13 MRPL46 MTFR2 FAT1 NRAS BACE2 DBI HSD17B11 LRRK2 ITPRID2 IPO13 CRABP1 ATP5F1D NUP205 FZD1 PLK1 RHOBTB3 FANCD2 EIF2AK4 PPIF DCTD CKS1B CAMK4 ORC1 SLC6A9 MAP1B OBSL1 PKP2 NCAPG2 HMGA1 RABEPK NDUFAF4 COTL1 CERT1 CCDC88C TIMELESS KIF20A SLC7A11 CAV2 MIX23 POU3F2 COL6A3 AK5 HMCN1 KHDRBS3 CNTRL GINS1 CHPF LIG3 TPI1 CBX2 CD63 PI4K2B HBA1 DCLK1 KRT17 MZT1 SLFN5 EFNB1 PCCA EBF3 SH3D19 FECH H4C1 IGSF3 GNAI1 XPNPEP3 NUF2 KRT10 EEF1A2 SPAG5 EHD3 LPP AHSG PCLO GJA1 ATP2B3 POLE3 CENPF RBM45 TAF5 TBC1D4 A2M

Column: nihms-1909974.pdf-0-Gene
Genes (19): NUF2 NEK2 CENPI E2F1 MYBL2 EXO1 CDC25C TPX2 GPN3 SPAG5 KIF14 CDC20 GTSE1 CDC25A KIF2C DUSP26 TRIP13 KIF15 AIF1

Column: NIHMS1909974-supplement-3.xlsx-Supp_Table2B-Unnamed_6; NIHMS1909974-supplement-3.xlsx-Supp_Table2B-Unnamed_9
Caption: the 18 cell lines per locus that were hereafter designated as the “core subset” (**Table S2A**)
Genes (562): CBX5 CDK14 TYRP1 SEC11C GAP43 RGS21 WNT5A STARD13 MAPK1IP1L BCHE ANTXR1 TRMT5 BASP1 CRB1 TEX13C STMND1 UBQLN1 MFAP4 TANK GABRG2 ABCE1 PIK3C3 KCNT2 ATP5MC3 SLC22A24 LEPROTL1 ARX LRATD2 CD8B2 CACHD1 TMEM47 BMPR1A WBP1L RNF144B WWC1 DIO3 ERICH6B PDE1A LUM SLCO1C1 CD276 TRMT9B TBC1D8 FBXL17 C8orf48 BCL10 SGPP2 C16orf82 KIF16B SHC4 SPTBN1 FAM13C MMP9 TSPAN5 GNPNAT1 FOXK1 SMARCC2 APOL6 COLGALT2 HDAC9 SCFD2 JCAD SEMA3A SLC7A1 PDCD6IP EPC1 CBLB TXK KLF12 PCYT1B PIK3R1 SYDE2 CABLES1 NAF1 HERPUD2 PLXDC2 NEUROD6 VCL LAPTM4B KLF3 CAMK2D NABP1 CDH11 TUT7 RGS1 EPB41 NPTX2 TGFBR3 KIRREL1 RHOH TMCO5A TASL WDSUB1 PHLPP1 FBLN7 IL20RB ACACB ETV6 WSB1 FMN1 PKHD1 PPFIA2 ST8SIA4 SSBP2 EBNA1BP2 ANKRD6 DMAC1 CITED2 F13A1 TAFA2 GBP4 TCF4 BMPER TNFSF8 SERPINE2 SHOC1 CMPK2 MATN1 TPRG1 DAPK1 UBXN7 ZNF704 SLC38A9 CCDC63 TBCC DUSP29 RALGAPA1 RAB33B CDC42SE2 PCDH7 ANGPT1 MB21D2 CLEC11A STIM2 TRPS1 AGTRAP ABLIM2 IFI44L SCCPDH STAR PDE7B BLTP3B PCCA TET2 LMO1 ARID5B CUBN SLITRK1 EPS15 CCNG1 BMP5 ANKRD9 F9 ANKRD37 FAM3C RNF150 AKAP7 CSRNP3 LRIT3 NRP1 SKAP1 PCDH20 ADARB2 NRG1 RRAGC GALNTL5 GFRA1 EPM2A PTPN12 TMCC1 PNPLA8 PDGFC JARID2 STEAP3 CBX6 RASGEF1B HELQ PPP1R3B ECRG4 CCL26 PARD3 MYB PDYN PAQR5 NR3C1 PIK3CG PAX7 KMO SYPL1 ARHGAP10 FGD4 LMO7 LZTS1 COX7C TBX5 TCF12 NPAS3 C3orf80 MYL2 SLC23A2 NR5A2 PALMD TSHZ3 CBR4 EDN3 XYLT2 UACA KRR1 CDH10 NCKAP1 DR1 TEAD1 EMILIN3 PDSS2 RGS4 MGMT SYT1 TBC1D19 MBNL3 RERE DLC1 SH3RF2 CYP2F1 CLMP PFN2 EMCN SLC7A11 SLC35G2 PRG4 GALNT7 SIDT1 GEMIN6 CAMK1G PCSK2 SOX11 COL1A2 PLEKHA7 ALOX5AP GALNT10 RRBP1 PRKACG ATP11B FGFR2 PNISR SLCO5A1 DENND1A FJX1 PDHB FLRT2 PRMT8 DAB1 NKIRAS1 RNF148 APCDD1 TOX2 OSMR FBXO28 TENM2 PCDH17 GFRA2 CLCA2 BTBD8 INTS10 SAMD5 CRIPTO3 MERTK VAPA PCDH10 ATOH1 AKAP13 RELL1 NTM CELF5 NDST3 CLIP1 PRRX1 PIP4K2A RAPH1 MAGEB16 STK17B POFUT3 LIPC DOCK5 SIPA1L1 PRPF40B MDFIC OTOL1 CRY2 ATRN SULF1 SAP30 CAP2 RAD51B NKAIN2 COL5A2 JPH1 ATG4C SEM1 GUCY2C NCKAP1L DCN SHQ1 TRIB1 MTHFD1L MCPH1 ITPRIPL2 NDUFS4 F2RL2 FOS LRRFIP1 AFF1 C17orf75 ZFP64 TNFSF11 PKP1 MTBP SLC15A5 CHODL ATP8B1 APP KCNQ5 SEPTIN11 LRRC4C LRRC74A DNM1L RIPPLY3 ELK4 CLDN14 CABCOCO1 C1orf21 APLN LRP1B RAD9B OGN PGBD5 MAP7 KLF6 ALG14 SPRY2 NCKAP5 TCIM MYO16 DPYD TMEM260 MED30 APBB2 DCLRE1A ZNF792 STMN2 TAOK3 USP36 FREM1 ZCCHC7 TRIL TAPT1 CLCA1 PLSCR4 EEA1 RAP1GAP ALK PTPN13 UCK2 SVIL MNS1 CCDC25 SCGN PHTF2 ADGRB3 NFATC1 HSPB8 CEACAM20 NYAP2 SUPT3H CADPS2 XKR4 ACSS3 CFAP299 CDKL2 DTNBP1 ANTXR2 C6orf118 TFEB RPL39L SHTN1 C5orf15 PCTP KYNU PAPSS2 C7orf25 SRPX2 TPD52 MAP3K14 H2AC6 CRMP1 TNFAIP3 MYC CLVS2 PXN SEMA6D SLC35B3 OMA1 FADD KIFAP3 DCDC2C CDK13 RNF175 OSTC AFM CPNE4 KRABD4 CDH8 ADGRA1 DYNLT5 TSPAN8 C2orf76 RFTN1 TSN SLC1A4 C2orf66 EFR3A CCR7 SOX6 UBE2U ARHGAP42 POU2F1 ARTN PDGFRA MUC6 ELN ZNF326 DRAM1 FICD ATXN1 MMUT PTN NFIB FSCB PDC SLC38A2 DRD1 JAKMIP2 EBLN2 LGR5 WDR75 RASSF9 GC PARM1 GLI3 COPS6 GRHPR LOXHD1 SLC39A8 MACIR KCNV1 PLET1 ATP1A1 ARHGAP15 TMEM238L SPATS1 NEGR1 MYRFL TNFAIP6 ANKK1 TBC1D15 MYL9 SPATA18 RBMS1 PHF20L1 SMIM19 HACL1 CDC123 DYNC1I1 FANCL MARCKS ITPR2 CUX2 SMIM2 CTTNBP2 DUSP6 NFATC2 TSEN15 ANAPC1 FEZ2 RPAP3 ATP6V0A1 SEPTIN9 CDH17 BAZ2B FTCDNL1 KMT2E EPB41L2 NDST4 PAPPA SNTG1 PDZRN4 SLC25A17 PYDC2 MEP1B CLDN20 IPO9 EDEM1 APAF1 E2F7 ZBTB10 KIF27 RASAL3 MAD2L1 TRPC4 COLEC12 RTL9 MEIS1 MTNR1B MOB1B C1orf87 DCLK1 SLC24A2 ITM2A ARHGAP17 OTUD1 CCDC175 SNX7 PACRGL C3orf38 TMEFF2 LRRC8C RNF139 DNAL4 POU3F2 ELOVL6 CYRIB RPH3A YAF2 NR0B1 CASP2 HAPSTR1 TMEM98 ZIC1 KCTD6 GDF6 RBFOX2 ESRRB SERTAD4 DNAJB9 CAP1 PHACTR1 GALNT2 LMBR1 ZNF630 CD226 EYA1 TRAF3IP3 ZNF804A PDLIM5 FZD4 RGS13 PTGER3 CCDC93 ABCA8 CFAP58 IBTK PSMD7 ANO5

Column: NIHMS1909974-supplement-3.xlsx-Supp_Table2D-Unnamed_5
Caption: the 18 cell lines per locus that were hereafter designated as the “core subset” (**Table S2A**)
Genes (321): TIGD3 WDR74 NEURL4 FLAD1 ALDH16A1 FEN1 FIZ1 KCTD11 ZNF784 NEMP1 P3H3 CDIPT RPS27 PRR19 MEGF8 DLG4 U2AF2 B3GAT3 SLC39A1 MAP3K11 MIDN HDGF HOXC11 ZNF579 STAC3 H4C8 IER2 DAND5 HOXD10 TRAF3 ID3 MAZ TAF6L MLLT10 GPS2 IGF2BP1 ISG20L2 PMVK MAPK10 EFNA2 H2BC17 CTDNEP1 HOXC10 EIF5A HOXD13 NFIX CHD2 ADRB3 LRRC23 ELL C4orf36 FARSA POLR2E PTH2 TUT1 CAPRIN1 HOXD3 SLX9 FAM174C H1-4 RELA NXPH4 RAB13 ATP1A1 STMN4 PRAC1 PHF23 ZC3H13 SLC2A4 HOXD12 H2BC14 GANAB FRMD8 TRNAU1AP RCOR1 PGPEP1 PKP1 GABARAP HOXD9 H4C4 TNNT2 NOSIP ATN1 DPYSL2 RAB11FIP1 H3C6 CHMP6 BRF2 OR2B2 CENPB TRMT1 HOXD8 TMEM95 GDF15 NCKAP5 E2F2 SHC1 CRABP2 FTH1 SHMT2 TTLL6 CDCA3 RAD23A SNF8 LAD1 ROM1 EVX2 RAB42 IRF2BPL ENO2 H2BC8 ITGB2 TPI1 H2BC6 H4C5 CBARP HFE PRRG2 ATP5MC1 ASAP3 H3C8 H4C13 SPSB2 H2AC8 HOXD11 HMCN1 SIPA1 SLC38A10 MYC USP5 BEST1 GFY ELP5 TRMT9B H1-3 UBXN1 ASGR2 ADARB1 H2BC13 CIRBP H2AC6 LCP1 LONRF1 LSM4 LTBP3 LRRN4CL ZNF526 LGALS8 CREB3L4 HOXC9 FCGRT MTA2 CPB2 H2AC13 AHNAK AP5S1 PRAC2 PAFAH1B3 GNG3 ADISSP SKIDA1 TMEM9 BNIP3L STK11 H2BC9 SYCE2 ACTN2 H4C12 GPX4 CDC42BPB NACC1 ERF TNRC18 UQCC3 H3C11 H4C3 GIP ASGR1 GADD45GIP1 KIRREL1 EMG1 PANK2 CCND1 PIH1D1 SLC17A7 NAB2 FADS1 AMN DAGLA YBX2 IGFN1 CSRP1 BSCL2 PTTG1IP TTC9C SLC3A2 HEATR1 SLC25A45 PRNP FSCN2 EPN1 GATAD2B H2AC15 PDE4DIP ACTG1 ZBTB3 LMTK1 ACADVL NAT10 H2BC4 CKS1B CRTC2 LRRC25 TNNI1 PRKCB COXFA4L2 TMEM145 FADS2 ADGRA2 H2BC7 CDKN1B BAIAP2 PRRT2 ERLIN2 LENEP CDC25B ACAP1 ZBTB7B LMO2 TNFAIP2 ZNF865 FAAP100 INTS5 PPP2R2A STX5 ZNF524 RCN3 GNB3 TMEM258 EML3 NAV1 HOXC13 UBE2Z GPR162 AFF1 ATP5F1D ZEB2 H3C10 H4C6 TMEM179B KCNK7 VRK1 H4C11 FAM89B NXF1 CEP131 RAB3IL1 TUT7 METTL25B LYL1 PLPBP CALCOCO2 PYGO2 SPEF1 DEDD2 H1-6 PHLDA3 PTPN13 TMEM223 GPR19 KIF22 HOXC8 MYRF SCYL1 CLDN7 EHBP1L1 BAHCC1 PRR12 JUND NES QTMAN STX10 CIC HNRNPUL2 MAVS PBXIP1 PRCC LRP1 HOXD1 LTO1 HOXD4 SBNO2 STAT6 H2AC14 DENND4B JTB H1-5 ZNRD2 HOXC12 HOXB13 EEF1G GSK3A H2BC10 CCDC106 ISYNA1 EXOC3L4 PTPN6 ANKRD9 POLR2G MRPL24 H3C7 SSBP4 GOT1L1 CIPC H4C7 ZNF703 FLT3LG FADS3 CALR H2BC5 DVL2
